Gene lists read by software from the paper's tables and supplementary files (Rummagene). Names were converted to human gene symbols, whatever the organism studied; row order is not kept.

Genes (72): GALC, S1PR4, SPHK1, P2RX1, SCPEP1, NCR1, GPX3, CDA, TNFRSF13C, FSTL1, GSTP1, RORA, CSNK1E, CA2, ITGB2, COL24A1, OXTR, GPR19, DAPK2, TCN1, SLC7A8, IL18BP, ADAMTS5, ICOS, CDC42, TUBB1, PNOC, PPT1, POGLUT1, ITGA4, GABBR1, KBTBD11, H6PD, CLCF1, PTGDR, CD226, CEACAM1, CORIN, PVR, FGR, CYP46A1, TPBG, TLR1, HCK, FGL2, EMILIN2, NCOR2, HLA-B, SLCO4C1, PTPN13, CNTNAP3, BTN3A1, RPS6KA4, CRTAM, SIGLEC1, IRAK2, LILRA4, CFD, MCOLN1, KCNK17, STIM2, ALDH3B1, HDAC7, BIRC2, SCARB1, KDM4C, CPM, IFITM1, LAMC3, GSTO1, LIPA, MCOLN2
Column: mmc2.xlsx-Mendelian_randomization_analy-Mendelian_randomization_analysis_in_Training_set

Genes (73): CSNK1E, ADGRE5, CNTNAP3, ITGB2, ITGA4, LILRA4, CLCF1, ICOS, FSTL1, CRTAM, BIRC2, PTPN13, GSTO1, KBTBD11, SPHK1, IFITM1, IL18BP, OXTR, NCR1, CA2, CPM, PVR, COL24A1, RORA, S1PR4, LAMC3, RPS6KA4, CDA, STIM2, SCARB1, POGLUT1, TLR1, ALDH3B1, KDM4C, LIPA, HCK, FGR, SLCO4C1, CYP46A1, TCN1, P2RX1, GABBR1, HLA-B, GSTP1, BTN3A1, MCOLN2, PTGDR, SLC7A8, CORIN, CD226, PPT1, IRAK2, MCOLN1, PNOC, H6PD, DAPK2, TPBG, TUBB1, NCOR2, GPX3, EMILIN2, CDC42, KCNK17, CEACAM1, GPR19, TNFRSF13C, HDAC7, SIGLEC1, ADAMTS5, CFD, SCPEP1, FGL2, GALC
Column: mmc2.xlsx-Mendelian_randomization_analy-Unnamed_1

Paper: PMC12166728
